Paper: PMC11458430
Source: Rummagene, which extracts columns of genes from supplementary tables. Genes are given as human symbols even where the study used another organism, and not in the table's order.

Column: fendo-15-1325286.nxml-Table_1-Gene
Genes (6): DDIT3, ATF4, ATF6, GDF15, OPA1, FGF21
